Paper: PMC7135339
Gene lists read by software from the paper's tables and supplementary files (Rummagene). Names were converted to human gene symbols, whatever the organism studied; row order is not kept.

Column: pgen.1008638.s010.xlsx-S1_Table-Unnamed_3
Caption: cells of larvae but not in the accumulation of SQST-1p62::GFP in embryos when knocked-down (**S1 Table**)  List of genes that suppress fzo-1(lf)-induced UPRmt and induce autophagy in wild-type animals upon knock-down.Candidate genes were identified in the primary RNAi-screen using fzo-1(tm1133), subsequently knocked-down and tested for induction of autophagy and re-screened for UPRmt suppression in two different mutant backgrounds: drp-1(tm1108) and spg-7(ad2249).(XLSX)  Click here for additional data file
Genes (97): UBA2, RUVBL1, PES1, FARSA, EIF2B5, CDK9, RPS6, ERCC2, KLHL27, TSR1, SF3B3, TAF8, RPL23, SRP68, SEC13, TAF5, RARS1, RPSA, CCT2, SRPRA, DHX37, EEF1G, POLR3B, RPL18A, COG2, RPS11, POLR1D, TAF10, ACTR2, CACTIN, RPL6, EXOSC10, INTS11, BRIX1, CSE1L, WARS1, POLR1C, RPL12, CHD4, EIF3B, NSF, POLR1F, MED28, RPL18, BET1, AARS1, EIF3E, RPL22, SNUPN, RPL27, POLR3H, SRPRB, DBR1, RPL31, RPL26, RPS3, ESS2, CHMP6, COG4, SF1, STX18, NARS1, RPS28, HSPA13, RPL35, FBLL1, INTS4, HSD17B14, POLR3C, EIF4A3, RPL7, MED17, GBF1, RPL14, DNAJC14, DIMT1, UFD1, DDX18, SNRPD1, CDS2, POLR3A, EIF2B4, NBAS, CAPZB, SUPT16H, RPL21, EXOSC3, SNRPE, PFDN6, BDP1, PABPN1, GTPBP4, RPL7A, TFG, CSNK2B, IARS1, ACACB
